Paper: PMC8241873
Gene lists read by software from the paper's tables and supplementary files (Rummagene). Names were converted to human gene symbols, whatever the organism studied; row order is not kept.

Column: 41598_2021_Article_92806.nxml--Mapped_IDs
Caption: terms in PubMed, we determined that eighteen proteins found enriched on constrained G4 structures 1a-**2**  Constrained G4 interacting factors found related to G4 on UniprotKB, gene Ontology (GO), PubMed abstract and G4IPDB48 data basesADARCNBPDDX1DDX42DHX36DNMT1EWSR1FUShnRNP A1hnRNP A2B1hnRNP A3hnRNP FhnRNP H1MID1Mre11A (*)RIF1SF3B3SRSF1
Genes (12): RIF1, SRSF1, EWSR1, ADAR, SF3B3, CNBP, DDX1, DDX42, FUS, MID1, DNMT1, DHX36

Column: 41598_2021_Article_92806.nxml--Mapped_IDs_1
Genes (25): SRSF6, SF3A1, SRSF10, SNRPD3, SRSF11, SF3B6, SNRPA1, SNRPE, SRSF2, SNRPD1, SNRPN, SNRNP200, SRSF1, SNRPC, SNRNP40, SRSF9, SF3A3, SF3B2, SF1, SRSF7, SNRNP70, SNRPA, SF3B3, SF3A2, SF3B1
